Gene lists read by software from the paper's tables and supplementary files (Rummagene). Names were converted to human gene symbols, whatever the organism studied; row order is not kept.

Genes (11): CRYAA, CRYAB, CUL4A, ENO1, GNB1, GPHN, MAPK3, MGP, RHO, SYNE1, TNNT2
Column: 1472-6882-13-206-S3.xls-Sheet1-Input_Symbol; 1472-6882-13-206-S3.xls-Sheet1-Protein
Caption: function, biological process and cellular component of the 27 diff genes see Additional file **3**  Additional file 3GO analysis of diff genes.xls  Click here for file

Genes (5): MAPK3, RPL6, SYNE1, TNNT2, VIM
Column: 1472-6882-13-206-S5.doc-0-Gene
Caption: research data of definite functions of genes and signal pathways. In NCBI, we blasted **5**  Additional file 5List of commonly shared pathway (sourced from KEGG, GenMAPP, and BioCarta) by diff genes and diff proteins.doc  Click here for file

Genes (25): ATP5F1A, ATP5PB, CLU, COL4A2, CRYAA, CRYAB, CRYBA2, CRYBB2, CRYZ, CSNK1G2, CUL4A, DCAF11, EDARADD, ENO1, ENO3, GNB1, GPHN, LDHB, MAPK3, MGP, RPL6, SCRN1, SYNE1, TNNT2, VIM
Column: 1472-6882-13-206-S2.xls-Sheet1-Human
Caption: signal pathways. In NCBI, we blasted 55 diff genes of guinea pig and got **2**  Additional file 2Blasting list of diff genes.xls  Click here for file

Paper: PMC3765495
